Paper: PMC12350381
Gene lists read by software from the paper's tables and supplementary files (Rummagene). Names were converted to human gene symbols, whatever the organism studied; row order is not kept.

Column: fphar-16-1626907.nxml-TABLE_1-Gene_name
Genes (10): HMOX1, IL1B, IL6, JUN, NFE2L2, PPARG, SIRT1, STAT3, TGFB1, TP53

Column: fphar-16-1626907.nxml-TABLE_2-Gene
Genes (16): AHCY, AKR1C3, BCAT2, DHODH, FABP4, G6PD, HMOX1, KEAP1, MAPK1, MAPK3, MAPK8, MFN2, NOS2, SIRT1, SIRT2, SREBF1

Column: fphar-16-1626907.nxml-TABLE_3-Gene; fphar-16-1626907.nxml-TABLE_4-Gene
Genes (6): AHCY, DHODH, HMOX1, MAPK1, MAPK8, NOS2

Column: Supplementaryfile1.docx-2-Gene
Genes (71): ADIPOQ, AHCY, AKR1C2, AKR1C3, AR, ATF4, BCAT2, CBS, CDKN1A, CREB1, CTSB, CYBB, DHODH, DLD, DPEP1, DPP4, EGFR, FABP4, FXN, G6PD, GCLC, GJA1, GSK3B, GSTM1, GSTZ1, HMOX1, HRAS, HSPA5, HSPB1, IL1B, IL6, JUN, KDM6B, KEAP1, LCN2, MAPK1, MAPK14, MAPK3, MAPK8, MDM2, MFN2, NFE2L2, NOS2, NOX1, NOX4, NQO1, NR4A1, PARP1, PDK4, POR, PPARA, PPARG, PRKAA2, PTGS2, RELA, SIRT1, SIRT2, SIRT3, SLC16A1, SLC7A11, SNCA, SRC, SREBF1, STAT3, STK11, TFAM, TGFB1, TGFBR1, TP53, TTPA, VDR
